Paper: PMC2759144
Gene lists read by software from the paper's tables and supplementary files (Rummagene). Names were converted to human gene symbols, whatever the organism studied; row order is not kept.

Column: grsb-2007-001.nxml--Gene
Caption: Viewer, NCBI, NIH. The data sets used for the FA genes are shown in **Table 1**FANCAFANCBFANCCFANCD1FANCD2FANCEFANCFFANCGFANCJFANCLFANCM
Genes (11): FANCA, FANCM, BRIP1, FANCG, BRCA2, FANCF, FANCL, FANCC, FANCE, FANCB, FANCD2
